Source: Rummagene, which extracts columns of genes from supplementary tables. Genes are given as human symbols even where the study used another organism, and not in the table's order.

Genes (10): ERBB2, PPARA, PPARG, MMP9, ESR1, SERPINE1, ACE, HSP90AA1, AKT1, EGFR
Column: foods-14-03425.nxml-Table_5-Gene

Paper: PMC12523971
